Gene lists read by software from the paper's tables and supplementary files (Rummagene). Names were converted to human gene symbols, whatever the organism studied; row order is not kept.

Genes (1790): AASDHPPT ABCC5 ABCF2 ABHD10 ABHD17C ABI2 ABL1 ABL2 ABT1 ACADSB ACBD5 ACIN1 ACTG1 ACTR2 ACVR1 ACVR1B ACVR2B ADAM10 ADCY6 ADCY9 ADD1 ADGRG1 ADGRL1 ADIPOR1 ADIPOR2 ADNP ADO ADORA2B AFF4 AFTPH AGFG1 AGO2 AGO4 AGPAT3 AHR AK3 AKAP10 AKAP11 AKAP8 ALDOA ALG2 ALG9 AMER1 AMMECR1L AMOTL1 AMOTL2 ANAPC13 ANGEL1 ANKAR ANKFY1 ANKHD1 ANKIB1 ANKRA2 ANKRD11 ANKRD12 ANKRD40 ANKRD46 ANKRD50 ANKRD52 ANKS1A ANO8 ANP32E AP1AR AP1G1 AP1M1 AP3D1 AP3M1 AP4E1 APAF1 APP APPBP2 APPL1 APPL2 AQP11 ARAP2 ARCN1 AREL1 ARF3 ARF6 ARFGAP2 ARFGEF1 ARFIP1 ARHGAP1 ARHGAP12 ARHGAP19 ARHGAP5 ARHGEF3 ARID1A ARID2 ARID3A ARID4B ARID5B ARIH1 ARL5B ARL6IP1 ARL8A ARL8B ARPP19 ARRDC1 ARRDC4 ASCC3 ASF1A ASH1L ASNSD1 ATAD2B ATE1 ATF7 ATG13 ATG14 ATG16L1 ATG9A ATL2 ATL3 ATM ATN1 ATOSA ATP11C ATP13A3 ATP1B1 ATP2B4 ATP2C1 ATP5F1E ATP6V0A2 ATP6V0E1 ATP6V1B2 ATP6V1C1 ATP6V1F ATP6V1G1 ATP9A ATR ATXN1L ATXN7 AUP1 AURKA AVL9 B2M B3GALT5 B3GNT2 B3GNT3 B4GALT5 BACH1 BAG4 BAG5 BAGE BAZ1A BAZ2A BAZ2B BBS10 BBX BCL11B BCL2 BCL2L11 BCL2L12 BCL9L BCOR BFAR BHLHE40 BICD2 BICRA BIRC6 BLCAP BLOC1S2 BLOC1S6 BLTP1 BLTP3A BLTP3B BLZF1 BNIP2 BNIP3 BOD1L1 BORA BPTF BRAP BRCA1 BRD1 BRD3 BRD4 BRPF3 BRWD1 BTBD2 BTBD3 BTBD7 BTG2 BTG3 C11orf58 C11orf68 C12orf76 C18orf32 C1orf52 C2CD3 C2CD5 C2orf42 C2orf69 C3orf38 C5orf15 C5orf22 C5orf24 C6orf120 C6orf62 C8orf76 C9orf152 CA12 CAAP1 CAB39 CALCR CALM1 CALM2 CALM3 CALU CAMSAP1 CAMSAP2 CAND1 CANT1 CANX CAP2 CAPZA1 CARF CARM1 CASP2 CASP8 CASP8AP2 CASZ1 CBFA2T3 CBX1 CBX2 CBX4 CBX5 CBY1 CCDC117 CCDC120 CCDC137 CCDC174 CCDC32 CCDC47 CCDC6 CCDC71 CCNB1 CCND1 CCNG1 CCNG2 CCNJ CCNK CCNL1 CCNT2 CCT6A CD151 CD274 CD2AP CDC25B CDC37L1 CDC40 CDC42BPB CDC42SE1 CDC50A CDC50B CDCA4 CDH1 CDK16 CDK17 CDK2AP1 CDK8 CDKN1A CDKN1B CDKN2AIP CDKN3 CDS1 CDV3 CELF1 CELSR2 CELSR3 CEMIP2 CEP120 CEP135 CEP295 CEP350 CEP44 CEP55 CEP97 CERS2 CERS6 CFAP36 CFAP45 CFL2 CGAS CGN CHD1 CHD3 CHD6 CHIC1 CHMP2B CHMP4A CHSY1 CIC CILK1 CISH CKAP4 CKAP5 CLASP1 CLASP2 CLDN12 CLIP1 CLP1 CLPTM1 CLTC CMPK1 CMTM4 CMTR2 CNBP CNIH1 CNNM3 CNOT1 CNOT11 CNOT4 CNOT6 CNOT8 CNOT9 CNPY3 COG3 COP1 COPB2 COPS2 COQ10B COX8A COXFA4 CPD CPEB2 CPSF7 CRAMP1 CREBL2 CREBRF CREBZF CREM CRKL CRTAP CRTC2 CRY2 CSDE1 CSNK1D CSNK1E CSNK1G1 CSNK2A2 CSRNP2 CSTF1 CTDSPL2 CTNNB1 CTR9 CUL5 CWC25 CXCL12 CYB561 CYB561A3 CYB561D1 CYB5R1 CYP1B1 CYRIB DAAM1 DAG1 DAZAP2 DCAF7 DCAF8 DCP2 DCPH1 DCTN2 DCTN4 DCTN5 DDAH1 DDHD1 DDIT4 DDOST DDX3X DDX5 DDX6 DEGS2 DENND2C DENND4B DERL1 DESI2 DFFA DGCR2 DGKE DHCR24 DHCR7 DHX40 DHX9 DIABLO DICER1 DIDO1 DIPK1A DIS3L DLC1 DMTF1 DMWD DNA2 DNAJA2 DNAJB12 DNAJB9 DNAJC1 DNAJC13 DNAJC27 DNASE1 DNM2 DOCK1 DOCK8 DOLK DORIP1 DPF2 DPH3 DPP8 DPY19L3 DRAM1 DST DSTYK DUSP2 DUSP3 DUSP5 DUSP8 DYNLL2 DYRK1A DYRK1B DYRK2 E2F3 E2F4 E2F7 E2F8 EARS2 EBAG9 ECE2 ECT2 EDEM1 EDEM3 EEF1AKMT2 EEF1G EEF2 EEF2K EEIG1 EFCAB14 EFHD1 EFR3A EGLN3 EGR1 EHD1 EHF EHMT1 EIF1AD EIF2A EIF4G2 EIF5 EIF5A2 ELF2 ELL ELL2 ELMOD2 ELOA ELOF1 EML4 EMP2 EMSY EN2 ENPP4 ENPP5 ENSA EPC1 EPC2 EPG5 EPHA2 EPM2AIP1 EPPK1 EPS15L1 ERBB3 ERBIN ERCC6L2 ERGIC2 ERI2 ERRFI1 ESD ESPL1 ESR1 ESRP1 ESRP2 ETF1 ETNK1 EVI5 EXOSC2 EXTL3 F11R FAF2 FAM120A FAM120AOS FAM133B FAM217B FAM222B FAM234B FAM91A1 FANCM FAR1 FAS FBRSL1 FBXL18 FBXL5 FBXO11 FBXO27 FBXO28 FBXO30 FBXW11 FBXW2 FBXW7 FCF1 FCHO2 FDPS FEM1C FERRY3 FHDC1 FHIP2A FIZ1 FKBP4 FLCN FLVCR1 FNBP1L FNBP4 FNDC3A FNDC3B FNIP1 FNIP2 FOXA1 FOXJ3 FOXK2 FOXN2 FOXP4 FRAT2 FREM2 FRMD6 FRS2 FRYL FUBP1 FUNDC2 FURIN FUT8 FXR1 FZD6 G3BP2 GABARAPL1 GABPB1 GALNT11 GALNT4 GALNT7 GAN GASK1B GATA3 GATA6 GATAD1 GATAD2B GATC GBA2 GBF1 GCC1 GDE1 GFPT1 GGA3 GGPS1 GIGYF1 GLCCI1 GMFB GNA12 GNA13 GNG12 GNG5 GNPDA1 GNPNAT1 GNPTAB GNS GOLGA3 GOLGA4 GOLGA8A GOLM1 GOLPH3 GOLT1B GPATCH2 GPATCH8 GPBP1L1 GPR157 GPR180 GPRASP3 GPRC5A GPX8 GRB2 GRHL3 GRPEL2 GSE1 GSK3B GTF2A1 GTF3C2 GTPBP2 GTPBP3 GXYLT1 GYG1 H1-0 H2BC21 H3-3B HACE1 HAPSTR1 HAT1 HAUS3 HBP1 HBS1L HCCS HCFC2 HDHD2 HEATR5A HECTD1 HECTD2 HELZ HGS HIPK1 HIPK2 HIVEP1 HMBOX1 HMBS HMGB2 HMGCS1 HMGXB3 HMGXB4 HNRNPA1 HNRNPA2B1 HNRNPC HNRNPDL HNRNPF HNRNPH3 HNRNPU HOMEZ HOXC10 HS2ST1 HSP90AA1 HSPA14 HSPA4 HSPA4L HSPA8 HSPB8 HYCC2 IAH1 IBTK ICE1 ICMT IER3IP1 IER5 IFIH1 IFIT3 IGDCC4 IGF1R IGFBP5 IGSF3 IL10RB IL20 INHBB INO80D INSIG1 INTS6L IP6K1 IPO7 IPO8 IPPK IRF9 ITGA2 ITGAV ITGB1 ITPRID2 ITPRIPL2 ITSN2 IVNS1ABP JARID2 JMY JUN JUNB KATNAL1 KBTBD2 KBTBD6 KBTBD8 KCMF1 KCTD10 KCTD14 KCTD2 KCTD3 KDELR1 KDELR2 KDM3A KDM5A KDM5B KDM6A KDM6B KHNYN KIAA0232 KIAA0513 KIAA1191 KIAA1586 KIAA1958 KIF13A KIF20A KIF23 KIF2A KIF5B KLF10 KLF11 KLF3 KLF5 KLF6 KLHDC3 KLHL15 KLHL20 KLHL21 KLHL24 KLHL28 KLHL36 KLHL8 KMT2C KMT2E KMT5B KNL1 KPNA1 KPNA6 KRAS KRIT1 LAMP2 LAMTOR3 LAPTM4A LARP1 LARP4 LASP1 LATS1 LBR LCA5L LCLAT1 LCOR LDAF1 LDB1 LDLR LETM1 LGR4 LIF LIFR LIN52 LIN7C LIN9 LIPT1 LLGL2 LMBR1L LMLN LMTK2 LONRF1 LRATD2 LRCH1 LRFN4 LRIG2 LRP10 LRP8 LRPPRC LRRC1 LRRC17 LRRC58 LRRC59 LRRFIP2 LSM6 LYSMD3 MACF1 MAGI1 MAL2 MAML1 MAML3 MAN2A1 MANSC1 MAP1B MAP2K4 MAP3K2 MAP3K3 MAP3K5 MAP3K7 MAP3K9 MAP7 MAPK1 MAPK6 MAPK7 MAPK8 MAPRE3 MARF1 MARVELD3 MAST4 MAT2A MAX MBNL1 MBTD1 MBTPS2 MCFD2 MCL1 MCM7 MDM2 MDM4 MDN1 MED1 MED13 MED17 MED19 MED26 MED28 MED30 MED4 MED6 MEGF9 MESD MEX3A MEX3C MFAP3 MFSD6 MFSD8 MGA MGAT4A MGME1 MIB1 MID1IP1 MIDEAS MIDN MIEF1 MIER3 MIF MIGA2 MINDY2 MINK1 MIS18BP1 MKLN1 MKNK2 MKRN1 MLLT10 MMGT1 MNX1 MOAP1 MOB3A MON2 MORC2 MORF4L1 MOSMO MOSPD2 MPDU1 MPP7 MPPE1 MPZL3 MRFAP1 MRGBP MRPL3 MRPL52 MRPS14 MRPS9 MSANTD2 MSANTD4 MSL2 MTA1 MTCL2 MTDH MTERF3 MTF1 MTF2 MTHFD2L MTHFS MTMR4 MTNAP1 MTO1 MTPAP MTUS1 MTX3 MXD1 MYB MYBL1 MYC MYH10 MYL12A MYL12B MYLIP MYO5A MYO9A MZT1 N4BP1 NAA25 NAB2 NABP1 NACC2 NAF1 NAPG NARF NARS1 NBEAL2 NBN NBPF1 NCAPD2 NCOA3 NCOA5 NDC1 NDEL1 NDFIP2 NDUFAF6 NDUFV3 NECAB1 NECAP1 NEK4 NEK6 NEK7 NEURL1B NF1 NFAT5 NFATC3 NFE2L1 NFIA NFIB NFKBIA NHERF1 NHLH2 NHLRC3 NHP2 NHSL3 NIN NIP7 NIPA1 NKAP NLN NME1 NME6 NOL4L NOLC1 NOP10 NOTCH2 NPEPL1 NPEPPS NPHP3 NPTN NPY1R NR2C2 NR2F6 NR3C1 NR4A1 NR5A2 NRAS NRBP1 NREP NRIP1 NSD1 NUAK1 NUCKS1 NUFIP2 NUMA1 NUMB NUP153 NUP155 NUP50 NUP58 OAS3 ODC1 OGT OPA3 OSBPL11 OSGIN2 OTUD4 OTUD6B OTUD7B OXR1 OXSM PABIR1 PABIR2 PABPC1 PAFAH1B2 PAFAH2 PAG1 PAK6 PALS1 PAPOLA PAQR3 PARD3 PARD6B PARG PATL1 PAWR PAXIP1 PBX3 PCBD1 PCDHA2 PCDHGB6 PCM1 PCMTD1 PCNA PCNP PCNX1 PCNX4 PDCD10 PDCD4 PDE12 PDE7A PDGFB PDIK1L PDP2 PDRG1 PDS5B PDSS1 PDXK PDZD11 PEG10 PER2 PER3 PEX1 PEX11B PEX13 PFN1 PFN2 PGM2L1 PGRMC1 PHACTR2 PHAF1 PHC3 PHF1 PHF12 PHF19 PHF20L1 PHIP PHLDA2 PHLDA3 PHLPP2 PHTF2 PI4KB PIAS4 PIGA PIGB PIGM PIGP PIGW PIK3CB PIK3R3 PIKFYVE PILRB PIP5K1C PISD PITHD1 PITPNB PKD1 PKD2 PKM PLAGL1 PLAGL2 PLCG1 PLEKHA1 PLEKHB2 PLEKHF2 PLEKHH1 PLIN3 PLOD2 PLPP3 PLRG1 PLS3 PM20D2 PMAIP1 PNISR PNKD PNPLA6 POFUT1 POGK POGZ POLD3 POLDIP2 POLDIP3 POLR2D POLR2H POLR3C POM121C POMP POP7 PPHLN1 PPIF PPM1A PPM1D PPME1 PPP1CC PPP1R12A PPP1R13L PPP1R15B PPP1R37 PPP1R3D PPP1R9B PPP2CB PPP2R1B PPP2R5C PPP2R5E PPP3CA PPP3R1 PPP4R1 PPP4R3A PPP6C PPP6R3 PPTC7 PPWD1 PRCC PRDM4 PRDX3 PREPL PREX1 PRICKLE2 PRKAA1 PRKAB2 PRKAR2A PROSER1 PRPF39 PRPF8 PRR14L PRRC1 PRRC2C PRSS22 PSEN1 PSMB1 PSMB2 PSMC2 PSMD5 PSMD6 PSMD7 PSME4 PSMG2 PTBP3 PTGFRN PTK2 PTP4A1 PTPN2 PTPN3 PTPN4 PTPN9 PTPRO PUM1 PUM2 PURA PURB PWWP2A PXK QKI QSER1 QTRT2 R3HDM1 RAB10 RAB11FIP4 RAB12 RAB14 RAB15 RAB1B RAB21 RAB22A RAB25 RAB30 RAB34 RAB5A RAB5B RAB5IF RAB7A RAB8A RABIF RAC1 RAD21 RAD23B RAE1 RAF1 RALGAPB RALGPS1 RAN RANBP9 RAP2B RAP2C RARG RASA1 RASA2 RASD1 RB1 RB1CC1 RBBP6 RBBP8 RBFOX2 RBM15 RBM18 RBM23 RBM27 RBM47 RBPJ RBSN RC3H1 RCAN1 RCN2 RCOR1 RCOR3 RDH10 RDH11 REEP3 RELA RELCH REPIN1 REST RETREG3 REV3L REXO1 RFFL RFX5 RFX7 RHOB RHOBTB3 RHOC RHPN2 RIC1 RICTOR RIMOC1 RINT1 RIPK2 RLF RMDN3 RMI2 RMND1 RMND5A RNASEH2B RNF10 RNF103 RNF11 RNF111 RNF138 RNF139 RNF144B RNF146 RNF149 RNF170 RNF185 RNF2 RNF20 RNF26 RNF34 RNF38 RNF41 RNF44 RNF6 RNFT1 RNMT RO60 RPA2 RPLP0 RPRD2 RPS14 RPS6KB1 RRAS2 RRM2B RRN3 RSBN1 RSL1D1 RSRC2 RTCA RTF1 RTL8C RTN4 RUFY2 RUFY3 S100A11 S100A16 S100PBP S1PR3 SACK1B SACK1D SACS SAMTOR SAR1A SASH1 SATB2 SAV1 SBNO1 SC5D SCAF1 SCAF11 SCAMP2 SCAMP3 SCD SCML1 SCN8A SCYL3 SDE2 SEC13 SEC16A SEC23A SEC23B SEC24A SEC24B SEC24C SEC61A1 SECISBP2 SECISBP2L SEH1L SEMA3F SEMA4C SEMA7A SENP5 SERF2 SERINC3 SERP1 SERPINH1 SERTAD2 SERTAD3 SESN1 SESN2 SETD1A SETD1B SETD5 SETD7 SETDB2 SETX SF3B3 SFPQ SFT2D2 SGK3 SGO1 SGPL1 SH3BP4 SH3TC1 SHCBP1 SHOC2 SIAH2 SIDT2 SIKE1 SIX4 SLAIN2 SLC10A3 SLC10A7 SLC11A2 SLC12A5 SLC12A9 SLC15A4 SLC16A3 SLC16A6 SLC19A2 SLC1A5 SLC20A1 SLC25A13 SLC25A24 SLC25A25 SLC25A30 SLC25A32 SLC25A36 SLC25A38 SLC25A39 SLC25A40 SLC29A2 SLC30A7 SLC34A2 SLC35A4 SLC35A5 SLC35B4 SLC35E1 SLC35F5 SLC38A2 SLC39A1 SLC39A6 SLC39A9 SLC3A2 SLC41A1 SLC44A1 SLC44A2 SLC46A3 SLC4A1AP SLC4A7 SLC52A1 SLC52A2 SLC5A3 SLC5A6 SLC61A1 SLC6A6 SLC71A1 SLC71A2 SLC7A1 SLC7A2 SLC7A5 SLC7A6 SLMAP SLTM SMAD2 SMAD5 SMAD7 SMAP1 SMARCA2 SMARCAD1 SMC4 SMCR8 SMG1 SMG8 SMNDC1 SMPDL3A SMURF2 SNRPB2 SNRPD1 SNTB2 SNX14 SNX16 SNX19 SNX4 SNX5 SOCS1 SOCS4 SOD2 SON SOS1 SOWAHC SOX12 SOX4 SP3 SPAST SPATA13 SPATA2 SPATA7 SPATS2 SPDEF SPECC1L SPEN SPIN4 SPINT2 SPOPL SPRY1 SPRYD3 SPRYD4 SPTSSA SPTSSB SPTY2D1 SRCAP SREBF1 SREK1IP1 SRP72 SRP9 SRPK1 SRPRA SRRM2 SRRT SRSF1 SRSF11 SRSF2 SRSF6 SRSF7 SS18 SS18L1 SSH1 SSH2 SSX2IP STAG2 STAMBP STARD10 STARD13 STARD7 STAT5B STK35 STK38 STK4 STOM STX16 STX17 STX3 STX6 STXBP3 STXBP5 SUCO SULF2 SUOX SUPT20H SURF4 SUSD6 SVIP SWAP70 SYNGR2 SYNJ1 SYPL1 SYVN1 SZRD1 TAB2 TAB3 TAF5L TANC1 TAOK1 TARBP2 TASOR TASOR2 TBC1D12 TBC1D25 TBL1X TBL1XR1 TBP TCF12 TENT2 TENT4B TENT5C TES TET2 TET3 TFAP2A TFAP2C TFG TFPI TGFBR1 TGFBR2 TGIF2 TGOLN2 THAP2 THBS1 THOC5 THOC7 TIA1 TIMCC TIMM10B TIPRL TJAP1 TJP1 TLK1 TLNRD1 TM7SF2 TM7SF3 TM9SF1 TM9SF3 TMBIM6 TMCC1 TMED2 TMED4 TMED5 TMED9 TMEM109 TMEM121B TMEM123 TMEM127 TMEM128 TMEM135 TMEM168 TMEM170A TMEM181 TMEM184C TMEM229B TMEM245 TMEM254 TMEM267 TMEM33 TMEM39A TMEM41A TMEM43 TMEM64 TMEM94 TMEM9B TMF1 TMOD3 TMPO TMPPE TMPRSS2 TMTC3 TMX1 TNFRSF10B TNFSF9 TNPO1 TNPO3 TNRC6A TNRC6B TNRC6C TOB1 TOB2 TOMM70 TOP1 TOP2B TOPBP1 TOR1AIP2 TOR2A TP53INP1 TPD52L1 TPP1 TPT1 TRAPPC10 TRAPPC9 TRIB1 TRIM2 TRIM33 TRIM36 TRIM37 TRIM41 TRIM56 TRIP10 TRIP13 TRPS1 TRRAP TRUB1 TSC22D1 TSC22D2 TSC22D4 TSG101 TSKU TSLIG3B TSNAX TSPAN14 TSPAN17 TSPYL5 TSR1 TST TTC9C TTI1 TUBGCP3 TUFT1 TULP4 TUSC2 TXNDC11 TXNIP TXNL1 U2AF2 UBAC2 UBB UBC UBE2A UBE2D1 UBE2D3 UBE2K UBE2Q1 UBE2R2 UBE2Z UBE3A UBE3B UBE3C UBE4A UBN1 UBN2 UBP1 UBQLN1 UBR2 UBR3 UBR5 UBXN2B UBXN4 UCK2 UFSP2 UGCG UHMK1 UNKL UPF2 USF3 USP15 USP24 USP25 USP28 USP3 USP31 USP38 USP42 USP45 USP53 USP8 UTP14C UTP25 VAMP8 VANGL1 VBP1 VCF1 VEGFA VEZT VMP1 VPS4A VPS4B VPS54 VTI1B WAC WAPL WASF1 WASHC4 WASL WBP1L WBP2 WDFY3 WDHD1 WDR1 WDR20 WDR37 WDR47 WDR48 WDR53 WDR59 WDR82 WDR83OS WEE1 WNK1 WWC3 XBP1 XIAP XK XPO1 XPO4 XPO7 XPR1 XRCC1 XRN1 YAF2 YAP1 YEATS4 YIPF4 YIPF5 YTHDC1 YTHDF2 YTHDF3 YWHAG YWHAH YY1 ZBTB10 ZBTB24 ZBTB26 ZBTB34 ZBTB38 ZBTB39 ZBTB4 ZBTB44 ZBTB5 ZBTB6 ZC3H11A ZC3H13 ZC3H4 ZC3HAV1L ZCCHC2 ZCCHC3 ZCCHC4 ZDHHC17 ZDHHC18 ZDHHC20 ZDHHC23 ZDHHC6 ZER1 ZFAND3 ZFC3H1 ZFHX3 ZFP36 ZFP36L1 ZFP36L2 ZFR ZFYVE21 ZFYVE26 ZFYVE9 ZHX1 ZMIZ2 ZMYM1 ZMYM2 ZNF106 ZNF12 ZNF138 ZNF142 ZNF146 ZNF148 ZNF189 ZNF202 ZNF207 ZNF217 ZNF236 ZNF24 ZNF260 ZNF264 ZNF267 ZNF275 ZNF281 ZNF317 ZNF329 ZNF354B ZNF354C ZNF367 ZNF410 ZNF417 ZNF425 ZNF449 ZNF451 ZNF462 ZNF516 ZNF526 ZNF530 ZNF543 ZNF557 ZNF564 ZNF567 ZNF585A ZNF605 ZNF606 ZNF618 ZNF622 ZNF644 ZNF652 ZNF664 ZNF682 ZNF697 ZNF700 ZNF714 ZNF724 ZNF726 ZNF780A ZNF800 ZNF805 ZNRF3 ZSCAN12 ZSCAN25 ZSCAN29 ZSCAN9 ZSWIM1 ZSWIM6
Column: gb-2014-15-1-r9-S4.xlsx-D-Unnamed_6
Caption: anti-AGO2 antibody to isolate AGO2-associated RNAs [28,29]. Cells are grown in the presence of **4**  Additional file 4: Table S3AGO2-PAR-CLIP supplementary data  Click here for file

Genes (110): ABLIM2 ANK1 ANTXR1 AOPEP ARL10 ARRB1 ASTN1 ATP11C ATP2B2 ATP5MK B9D1 BAALC BID CALCR CCPG1 CDC20B CDC73 CHLSN CHM CLCN5 CNNM4 COL27A1 COL3A1 COPZ1 COPZ2 CTDSP1 DALRD3 DDIT3 DNM3 DNMT3A EGFL7 EIF4G3 EML2 EPCAM EVL FAM114A1 FARP1 FBXL18 FBXW7 FGF13 FOCAD FOXP1 FUT8 GABRA3 GABRE GDF15 GIPR GPC1 GRM8 GULP1 HOXA9 HOXB3 HOXC5 HOXD3 HTR2C HUWE1 INS JMJD1C KLF7 KLHL3 LIMA1 LIN7A LMTK1 LPP LYST MAP2K4 MCM7 MEST MYO5C NDUFAF6 NFATC2 NFYC NHSL1 NOS1AP NSRP1 PANK1 PDE2A PDE4D POLR1F PPARGC1B PPIL2 PPP3CA PTK2 RNF130 RTN4R SEC24B SEPTIN6 SH3TC2 SMC4 SPATA13 SREBF1 SREBF2 STRN3 SYT1 TENM4 TLE3 TMF1 TP63 TRPM1 TRPM3 TTF2 UCKL1 UGT8 VGLL1 WDR44 WWP2 XKR6 ZFR ZNF385B ZRANB2
Column: gb-2014-15-1-r9-S8.xlsx-Intronic_miRNA-host_gene_cor-Unnamed_1
Caption: positive Pearson correlation, as described in [23,59] (Additional file 2: Figure S1A-B; Additional file **8**)  Additional file 8: Table S7Intronic miRNAs and their host genes whose expression shows positive correlation  Click here for file

Paper: PMC4053773
